Paper: PMC11483387
Gene lists read by software from the paper's tables and supplementary files (Rummagene). Names were converted to human gene symbols, whatever the organism studied; row order is not kept.

Column: ao4c04628_si_001.pdf-0-Unnamed_1
Genes (15): RPS28, RPS20, RPS23, RPS26, RPS24, RPS19, RPS16, RPS21, RPS13, RPS5, RPS15, RPS27, RPS18, RPS17, RPS25
